Paper: PMC10229580
Source: Rummagene, which extracts columns of genes from supplementary tables. Genes are given as human symbols even where the study used another organism, and not in the table's order.

Column: 41598_2023_35558_MOESM2_ESM.xlsx-Figure_7-Unnamed_0; 41598_2023_35558_MOESM3_ESM.xlsx-Figure_S8-Unnamed_0
Caption: Publicly available supplementary datasets from a previous study were reanalyzed2. Specifically, Supplementary Data Files **1**  Supplementary Information 2
Genes (8): ACTA2, CCN2, COL11A1, COL1A1, COL3A1, COL6A3, MMP1, MMP9
